Gene lists read by software from the paper's tables and supplementary files (Rummagene). Names were converted to human gene symbols, whatever the organism studied; row order is not kept.

Genes (18): APOE, HBB, F9, POU5F1, HPRT1, FGF2, ERBB2, LDLR, FLT3LG, IL10, DMD, TP53, EGFR, BRCA1, BDNF, KRAS, VEGFA, CFTR
Column: 12943_2023_Article_1865.nxml--Target_Gene
Caption: and disadvantages, emphasizing the importance of continued research and development in this field. Table **11**  Nanocarrier-mediated gene therapy for cancerp53siRNAPD-1IL-12KRASBDNFHER2LDLRBRCA1IL-10EGFRSARS-CoV-2 spike proteinHPRTCFTRVEGFDMDOCT4MDR1HBBBCL-2FGF2APOETP53F9FLT3L

Paper: PMC10561438
